Paper: PMC7529794
Gene lists read by software from the paper's tables and supplementary files (Rummagene). Names were converted to human gene symbols, whatever the organism studied; row order is not kept.

Column: 41598_2020_73147_MOESM1_ESM.docx-0-Reg_1
Caption: retrieve information about the co-regulatory pairs in our network that share common targets (Table **S1**)  Supplementary Information
Genes (9): HOXA11, LEF1, BATF, POU2AF1, NFKB2, GATA3, HOXA9, IRF4, BCL11B

Column: 41598_2020_73147_MOESM1_ESM.docx-0-Reg_2
Caption: retrieve information about the co-regulatory pairs in our network that share common targets (Table **S1**)  Supplementary Information
Genes (13): PRDM1, HOXC10, RELB, GATA3, TNFAIP3, HOXA9, TCF7, STAT1, POU2AF1, XBP1, FCMR, ZIC1, LEF1

Column: 41598_2020_73147_MOESM1_ESM.docx-1-ID
Caption: retrieve information about the co-regulatory pairs in our network that share common targets (Table **S1**)  Supplementary Information
Genes (19): FCMR, GATA3, BCL11A, BCL11B, POU2AF1, RELB, TCF7, PML, STAT1, NFKB2, FOXM1, BATF, IRF4, LEF1, E2F8, TNFAIP3, HMGA1, PRDM1, XBP1

Column: 41598_2020_73147_MOESM1_ESM.docx-2-ID
Caption: retrieve information about the co-regulatory pairs in our network that share common targets (Table **S1**)  Supplementary Information
Genes (19): HMGA1, IRF4, GATA3, PRDM1, NFKBIA, TNFAIP3, BATF, BCL11B, BCL11A, XBP1, LEF1, PML, TCF7, POU2F2, RELB, NFKB2, STAT1, IRF1, FOXM1

Column: 41598_2020_73147_MOESM1_ESM.docx-3-ID
Caption: retrieve information about the co-regulatory pairs in our network that share common targets (Table **S1**)  Supplementary Information
Genes (15): BATF, GATA3, STAT1, POU2AF1, PRDM1, RELB, TOX, NFKB2, TNFAIP3, IRF4, LEF1, BCL11A, FOXM1, XBP1, PML

Column: 41598_2020_73147_MOESM1_ESM.docx-5-ID
Caption: retrieve information about the co-regulatory pairs in our network that share common targets (Table **S1**)  Supplementary Information
Genes (20): TBX21, NFYB, ARID3A, IRF4, LYL1, SPIB, NFKB1, SPI1, BATF, STAT1, IKZF1, POU2F2, ETS1, BCL11A, REL, RELA, STAT2, IRF1, RELB, FOXL2

Column: 41598_2020_73147_MOESM1_ESM.docx-7-ID
Caption: retrieve information about the co-regulatory pairs in our network that share common targets (Table **S1**)  Supplementary Information
Genes (29): TFAP4, RFX5, PRDM14, SREBF2, EPAS1, IRF2, IRF3, ZNF384, MYOD1, MEF2A, RFXANK, KLF9, BACH2, MTA2, IRF4, NR4A1, MAFG, MTA1, STAT2, ELF1, GRHL2, E2F4, E2F1, RFXAP, THAP1, STAT1, TCF12, EGR1, NFATC1

Column: 41598_2020_73147_MOESM1_ESM.docx-8-ID
Caption: retrieve information about the co-regulatory pairs in our network that share common targets (Table **S1**)  Supplementary Information
Genes (29): BATF, SRF, MAFG, MEF2B, RFXAP, NR2F1, ETV4, GRHL2, PRDM14, IRF4, TBXT, SPI1, RFXANK, GATA6, SP3, IKZF1, ESR1, IRF2, SOX9, MEIS1, EPAS1, FLI1, STAT2, TBX21, SPIB, RFX5, STAT1, THAP11, IRF1

Column: 41598_2020_73147_MOESM1_ESM.docx-9-ID
Caption: retrieve information about the co-regulatory pairs in our network that share common targets (Table **S1**)  Supplementary Information
Genes (11): GAS6, CLU, SFRP1, GPX3, CASP3, BCL2L10, TXNIP, TIMP1, GSTM1, BTG2, EREG

Column: 41598_2020_73147_MOESM1_ESM.docx-11-ID
Caption: retrieve information about the co-regulatory pairs in our network that share common targets (Table **S1**)  Supplementary Information
Genes (7): CD74, IGF1, PPARG, GAS6, PDGFRB, SPHK1, CCNB1

Column: 41598_2020_73147_MOESM1_ESM.docx-12-HGNC_symbol
Caption: retrieve information about the co-regulatory pairs in our network that share common targets (Table **S1**)  Supplementary Information
Genes (18): SPHK1, TACR3, NOD2, KCNJ2, STAB1, CXCL10, IL15RA, LAMP3, CXCL9, IL10RA, GABBR1, RASGRP1, CD48, RGS1, F3, SLC1A2, IL6, CXCL11

Column: 41598_2020_Article_73147.nxml--Transcription_factor
Caption: retrieved using an independent approach, we analyzed the datasets with two additional software (Table **5**)  Results of ISMARA and DoRothEA analysis of the microarray and scRNA-seq datasets regarding the five master regulators identified by CoRegNetPOU2AF1BATFIRF4STAT1LEF1
Genes (5): LEF1, POU2AF1, BATF, IRF4, STAT1

Column: 41598_2020_Article_73147.nxml--Transcription_factors
Genes (5): LEF1, STAT1, NFKB2, IRF4, BATF
